Paper: PMC6037659
Gene lists read by software from the paper's tables and supplementary files (Rummagene). Names were converted to human gene symbols, whatever the organism studied; row order is not kept.

Column: 40635_2018_181_MOESM5_ESM.xls-Hoja1-Unnamed_1
Caption: Thirteen out of **5**  Table S5. Summary statistics of SNPs located at the pathways with SNPs significantly associated with ARDS by Christie et al. (PLoS One 2012, 7:e28268). Summary results of the prioritization performed from the 13 genes with significant SNPs at the GWAs of ARDS performed by Christie et al. (XLS 45 kb)
Genes (13): CLIC5, DST, DYNC2H1, EFHD1, FLT1, ITGA1, LAMA5, MYCBP2, NREP, NRP1, PRDX6, SEMA5A, SLIT2
